Paper: PMC6770791
Gene lists read by software from the paper's tables and supplementary files (Rummagene). Names were converted to human gene symbols, whatever the organism studied; row order is not kept.

Column: genes-10-00631.nxml--Gene
Genes (6): TRAK1, B3GAT3, NR2F6, PAK2, FES, BMP8A
